Paper: PMC3626894
Source: Rummagene, which extracts columns of genes from supplementary tables. Genes are given as human symbols even where the study used another organism, and not in the table's order.

Column: 1755-8166-6-15.nxml--Gene_Symbol
Caption: result of its structural nature. The DECIPHER database (http://decipher.sanger.ac.uk/) showed only 1 overlapping duplication (chr11:6**2**)  The genes he genes included in the SROZBTB3POLR2GTAF6LTMEM179BTMEM223NXF1STX5WDR74SNHG1SLC3A2CHRM1SLC22A6
Genes (11): CHRM1, NXF1, POLR2G, SLC22A6, SLC3A2, STX5, TAF6L, TMEM179B, TMEM223, WDR74, ZBTB3
